Paper: PMC11684726
Source: Rummagene, which extracts columns of genes from supplementary tables. Genes are given as human symbols even where the study used another organism, and not in the table's order.

Column: pone.0316107.s002.pdf-1-KIT
Genes (20): RET, PIK3CA, ALK, ROS1, MET, GNA11, ERBB2, CTNNB1, ESR1, KIT, MAP2K2, JAK2, FGFR2, AR, GNAQ, MAP2K1, MTOR, FGFR3, IDH2, BRAF

Column: pone.0316107.s002.pdf-2-FGFR4
Genes (24): KIT, MTOR, IDH2, RET, APC, FGFR3, EGFR, NRAS, CTNNB1, ROS1, JAK2, BRAF, DDR2, JAK1, KRAS, SMO, PDGFRA, PIK3CA, FGFR4, ERBB2, ALK, ERBB3, CDK4, CDK6

Column: pone.0316107.s002.pdf-3-MET
Genes (21): JAK1, AR, CTNNB1, ERBB2, ERBB3, BRAF, CDK4, ALK, PIK3CA, MET, ERBB4, KRAS, JAK3, MTOR, FGFR3, MAP2K2, MAP2K1, HRAS, FGFR2, NRAS, KIT

Column: pone.0316107.s002.pdf-5-ALK
Genes (19): EGFR, MAP2K1, GNAQ, ALK, ERBB2, IDH2, KRAS, NRAS, AR, PIK3CA, GNA11, ERBB3, MTOR, KIT, CTNNB1, PDGFRA, BRAF, RET, MET

Column: pone.0316107.s002.pdf-7-KRAS
Genes (22): RAF1, BRAF, IDH2, KRAS, ERBB4, FGFR3, ESR1, DDR2, NRAS, FGFR2, CTNNB1, AR, PIK3CA, ERBB2, MAP2K1, ALK, CDK4, MTOR, EGFR, AKT1, RET, KIT

Column: pone.0316107.s002.pdf-9-PIK3CA
Genes (17): CDK4, EGFR, JAK1, ERBB2, MTOR, MAP2K1, MAP2K2, IDH2, RET, NRAS, CTNNB1, ALK, IDH1, KRAS, BRAF, PIK3CA, KIT

Column: pone.0316107.s002.pdf-11-CTNNB1
Genes (19): ERBB2, NRAS, IDH2, JAK3, FGFR3, KIT, EGFR, PIK3CA, GNAQ, FGFR2, HRAS, JAK1, AR, ALK, ERBB4, SMO, RET, CTNNB1, KRAS

Column: pone.0316107.s002.pdf-12-KIT_p
Genes (19): CTNNB1, MET, NRAS, KIT, MTOR, ERBB2, CDK4, FGFR2, SMO, PIK3CA, ERBB3, KRAS, ALK, EGFR, ESR1, BRAF, JAK1, MAP2K2, APC

Column: pone.0316107.s002.pdf-13-CTNNB1
Genes (18): GNA11, PIK3CA, JAK3, FGFR2, BRAF, KRAS, ALK, MAP2K1, MET, RET, FGFR3, GNAQ, ERBB2, IDH2, EGFR, KIT, CDK4, ERBB3

Column: pone.0316107.s002.pdf-14-ALK_p_Ile1461Val
Genes (19): IDH2, SMO, KRAS, ERBB4, ALK, RAF1, FGFR2, APC, JAK3, JAK1, ERBB3, CTNNB1, PIK3CA, ERBB2, EGFR, FGFR3, BRAF, RET, KIT

Column: pone.0316107.s002.pdf-15-ERBB2
Genes (16): HRAS, GNAQ, ERBB3, FGFR3, MTOR, RET, MET, JAK3, ERBB2, JAK1, BRAF, EGFR, PIK3CA, KIT, IDH1, CTNNB1

Column: pone.0316107.s002.pdf-16-FGFR4_p
Genes (18): IDH2, FGFR3, MAP2K1, KIT, APC, BRAF, FGFR2, IDH1, ERBB2, PIK3CA, JAK3, AR, ALK, GNAQ, SMO, EGFR, KRAS, NRAS

Column: pone.0316107.s002.pdf-17-MET
Genes (21): JAK2, BRAF, DDR2, PIK3CA, ALK, CTNNB1, HRAS, MTOR, KRAS, EGFR, SMO, ESR1, IDH2, ERBB2, RET, MAP2K1, IDH1, FGFR2, AR, GNA11, KIT

Column: pone.0316107.s002.pdf-18-FGFR4_p
Genes (19): IDH2, KIT, HRAS, NRAS, EGFR, ERBB2, FGFR3, JAK1, CTNNB1, ERBB4, MET, IDH1, MAP2K1, APC, ALK, FGFR2, JAK2, ERBB3, PIK3CA

Column: pone.0316107.s002.pdf-19-HRAS
Genes (17): HRAS, FGFR2, KRAS, KIT, BRAF, NRAS, ALK, RET, EGFR, JAK1, ERBB2, PIK3CA, MAP2K1, MTOR, MET, ESR1, CTNNB1

Column: pone.0316107.s002.pdf-20-FGFR4_p
Genes (19): KIT, CTNNB1, BRAF, ERBB3, ESR1, KRAS, ALK, IDH2, EGFR, FGFR3, RAF1, ERBB2, GNAQ, JAK3, AR, MET, APC, NRAS, PIK3CA

Column: pone.0316107.s002.pdf-21-KRAS
Genes (19): NRAS, AR, ERBB2, ALK, PIK3CA, FGFR2, JAK1, JAK3, ERBB3, KIT, MAP2K1, MET, CTNNB1, MTOR, BRAF, SMO, FGFR3, RET, IDH2

Column: pone.0316107.s002.pdf-22-FGFR4_p
Genes (20): PDGFRA, CTNNB1, APC, MTOR, RAF1, IDH2, MET, SMO, KIT, IDH1, RET, NRAS, PIK3CA, CDK4, AR, ERBB2, EGFR, JAK2, ROS1, BRAF

Column: pone.0316107.s002.pdf-23-CTNNB1
Genes (17): HRAS, MET, KIT, KRAS, NRAS, FGFR2, ERBB2, ALK, BRAF, AR, ERBB3, PIK3CA, IDH2, RET, MAP2K1, CDK4, SMO

Column: pone.0316107.s002.pdf-24-FGFR4_p
Genes (19): ERBB2, KIT, PIK3CA, MAP2K1, APC, GNA11, NRAS, MET, RET, JAK1, FGFR3, FGFR2, PDGFRA, AR, KRAS, ERBB3, CDK4, MTOR, EGFR

Column: pone.0316107.s002.pdf-25-PIK3CA
Genes (17): RET, MTOR, ALK, KIT, ESR1, PIK3CA, EGFR, JAK3, ERBB4, ERBB3, FGFR2, IDH1, CTNNB1, BRAF, JAK1, IDH2, CDK4

Column: pone.0316107.s002.pdf-26-FGFR4_p
Genes (18): BRAF, APC, HRAS, ALK, FGFR2, PIK3CA, MTOR, RET, DDR2, KIT, EGFR, CTNNB1, KRAS, ESR1, ERBB2, MET, IDH2, ERBB3

Column: pone.0316107.s002.pdf-27-MTOR
Genes (22): FGFR3, ERBB2, KIT, PIK3CA, ALK, SMO, ERBB4, CDK4, GNA11, MAP2K1, BRAF, KRAS, NRAS, CTNNB1, MET, FGFR2, HRAS, EGFR, GNAQ, AR, AKT1, RET

Column: pone.0316107.s002.pdf-29-PIK3CA; pone.0316107.s002.pdf-45-PIK3CA
Genes (18): HRAS, AR, FGFR2, MAP2K2, MAP2K1, ERBB3, PIK3CA, ERBB2, MTOR, CTNNB1, RET, KIT, NRAS, IDH2, EGFR, JAK3, ALK, KRAS

Column: pone.0316107.s002.pdf-32-AR
Genes (20): PDGFRA, CCND1, KIT, BRAF, ERBB2, AR, MYCN, KRAS, FGFR1, FGFR4, PIK3CA, CDK4, JAK1, ERBB3, BRCA1, DDR2, EGFR, ALK, MET, MYC

Column: pone.0316107.s002.pdf-36-JAK3
Genes (18): KIT, FGFR2, KRAS, HRAS, MAP2K1, MET, AR, EGFR, RAF1, PIK3CA, FGFR3, ERBB2, MTOR, ALK, RET, IDH1, NRAS, MAP2K2
